Source: Rummagene, which extracts columns of genes from supplementary tables. Genes are given as human symbols even where the study used another organism, and not in the table's order.

Genes (38): ATXN10, CD81, IWS1, SMIM8, MYO1F, EXOC5, UBXN6, TRMT13, ADGB, UQCC2, HSPBP1, ALYREF, STAM, CFAP20, TMEM256, FLG, AP1AR, DHX36, ARPIN-AP3S2, MRPL40, URM1, CES2, EIF2B2, ACYP1, PKN2, OGA, ACP2, SAE1, ARMCX2, LYZ, OSGIN2, RPS5, TNPO3, FOCAD, KDM4B, EOGT, TAP1, TRIM38
Column: pone.0060210.pdf-4-Gene_symbol

Paper: PMC3617171
